Source: Rummagene, which extracts columns of genes from supplementary tables. Genes are given as human symbols even where the study used another organism, and not in the table's order.

Genes (42): LPIN1, GPC6, VIT, PDGFRA, ITGA6, TPO, MAMDC2, LNPK, CAVIN1, ACTN1, ZHX3, THSD7A, RRAS2, ADAM10, CAMK1D, ANXA4, ALDH2, FAM177A1, B2M, ITGA11, TK2, SH3BGRL2, GBP2, AP2A2, PML, PELI1, FAM241A, STAT1, ME2, TAF15, SLIT3, ENTPD1, TNFAIP8, FANCL, ICA1, FKBP1A, EFEMP1, COL6A1, COL18A1, ST6GALNAC3, NDST1, VEGFC
Column: 18_2026_6365_MOESM2_ESM.pdf-0-Symbol

Paper: PMC13719971
